Paper: PMC12130342
Gene lists read by software from the paper's tables and supplementary files (Rummagene). Names were converted to human gene symbols, whatever the organism studied; row order is not kept.

Column: v1.xml-Table_2-ACR_Proteins
Genes (13): CPA1, CCL16, CD5, IL6, CD163, AZU1, CXCL9, CX3CL1, TNF, FGF19, CD6, CPB1, CXCL10
